Source: Rummagene, which extracts columns of genes from supplementary tables. Genes are given as human symbols even where the study used another organism, and not in the table's order.

Genes (12): CDH23, CIB2, CLRN1, CLRN2, LHFPL5, LRTOMT, MYO15A, MYO3A, MYO6, MYO7A, TMC1, TMIE
Column: v1.xml-Table_1-Gene

Genes (12): CDH23, CIB2, CLRN1, LOXHD1, LRTOMT, MYO15A, MYO6, MYO7A, PCDH15, TMC1, USH1C, USH1G
Column: v1.xml-Table_1-Disease

Paper: PMC10022594
